Source: Rummagene, which extracts columns of genes from supplementary tables. Genes are given as human symbols even where the study used another organism, and not in the table's order.

Genes (21): ADAMTS7, ADRA1B, AMIGO2, BHLHE40, CAMKK1, CCDC28B, CHMP6, COL6A3, CXXC5, DDAH2, FAM110B, GPX3, PANX2, PINK1, PLEK2, RAP1GAP, RARG, RHOBTB3, SCUBE3, TP53INP1, YPEL2
Column: crc-23-0278-s12.pdf-0-Gene_name

Genes (50): AASS, ADAMTSL4, ADRB2, AKAP9, ARHGAP20, BCL2A1, CCN2, CRIM1, DAW1, DDX47, DKK1, EFEMP1, EFEMP2, ENTPD4, F3, FAT1, FN1, GCSH, HSPG2, INSYN2B, KCNQ3, LTB4R2, MDN1, MND1, MT-ND1, MT-ND6, MYO18A, NAV2, NKTR, NOTCH3, OR51B5, PKP2, SAMD4A, SCN5A, SCNN1D, SGO2, SLAMF7, SLC27A3, SLC7A2, SNAPC1, SPACA6, SRRM2, SYNE2, TGFB2, TNFRSF11B, UGCG, ZC3H12B, ZNF107, ZNF695, ZNF91
Column: crc-23-0278-s13.pdf-0-Gene_name

Genes (48): AJUBA, AMH, AMOTL2, ANKDD1A, ANKRD18A, C20orf204, CCBE1, CCDC14, CCDC150, CDK5RAP3, CENPK, CENPQ, CEP290, CSF2RA, DENND2A, DNAH11, DST, EME2, GOLGA8B, GPR135, GPRC5A, GRPR, HAUS7, HHIP, INHBB, LAMA5, LENG8, LTB4R, MARCHF1, MNS1, MROH6, MSH5, MT-ND5, NEDD4L, NEDD9, NFATC2, NR2F2, NTM, RAB26, RBIS, REC8, RSKR, SCML2, SEC31B, SMPD3, SPTBN5, TPRKB, WDR90
Column: crc-23-0278-s13.pdf-1-Gene_name

Genes (44): ADAMTS1, ADGRG6, ALPP, ANKRD36C, ANXA3, ARHGAP33, ARL6IP4, CCDC78, CD274, CEMIP, CENPE, COL12A1, COL8A1, CPED1, CREB5, ESF1, EVA1B, EVI2A, FBXL8, GAL3ST3, GARIN2, GNB3, HSF4, IGFBP3, IL12A, IZUMO4, LHX4, LPAR1, LY6G5B, MAMDC4, NEGR1, NEXN, PNN, PRICKLE1, RHBDL1, RIMS2, ROBO2, SGPP2, SH2D5, SHANK2, SPNS2, TERT, TNFRSF13C, ZNF92
Column: crc-23-0278-s14.pdf-0-Gene_name

Genes (55): ADAMTS6, ANKRD1, ANO2, APLN, ATP6V0A4, ATP8B1, CAPN8, CAVIN2, CCDC148, CHRNB1, CLDN1, CPA4, DIO2, DMBT1, EDN1, ESM1, FGF14, FST, GOLGA8A, IGFN1, IL11, IL16, IL7R, KCNAB3, KISS1, KLF15, KRTAP2-3, LOXL4, LRRC69, MUC5AC, MUC5B, NGF, NRK, PDE1C, PEAR1, PFDN4, PRSS53, PTPRQ, RELN, RGS7, RIMS1, SCEL, SCG2, SEMA3E, SLC23A3, SNCAIP, SRPK3, ST6GALNAC5, STK31, STXBP6, SYNE4, TMEM236, TNFRSF6B, TPO, YJEFN3
Column: crc-23-0278-s14.pdf-0-Gene_name_1

Paper: PMC10926898
